Source: Rummagene, which extracts columns of genes from supplementary tables. Genes are given as human symbols even where the study used another organism, and not in the table's order.

Genes (43): ADGRE2, CPSF7, ADAMTS20, RFC3, TLR2, CUL2, TBC1D9B, AOAH, SMURF2, PAG1, CGA, ABHD4, MAN1A1, ATF7IP, PLCL1, DEK, SATB1, COBL, AP1M1, ZNF75D, JCAD, CLIP2, HDAC2, PLXND1, VLDLR, HS3ST3B1, AHCYL2, CD28, NRP1, CARTPT, NCALD, CXCR6, HHIP, NEDD9, CEMIP, PRKCQ, SIRT2, DNAJC18, PLPP7, BICC1, NAXD, ATP2B1, N4BP2
Column: aging-12-102778-s006..xls-Sheet1-Unnamed_12
Caption: samples, the AS samples had 73 significantly and DE lncRNA transcripts (q < 0.05, **Supplementary Table 1**)

Genes (63): STEAP2, MCOLN2, COL5A2, ZKSCAN7, CAPG, ADAMTS2, TMED3, CTSB, DOK3, COL6A1, TIMP1, PAFAH2, BASP1, GNPDA1, PLIN2, CLEC7A, CHI3L1, FBLN7, SLC29A1, FHL3, CTSS, ARHGAP28, PRDM1, DOCK4, SOAT1, SLC7A8, NCEH1, EDIL3, TYROBP, CLEC5A, ADAMTSL1, APH1B, SCARA3, HPRT1, TSPAN18, CD80, CLEC4E, BCL2A1, TNC, SNX10, CTSK, CSTB, CROT, KLHL13, MILR1, OLFML2B, STX3, CCBE1, ANGPT4, NEK6, HTRA1, IFNGR1, MEOX1, RCN1, SPAG1, TCN2, AIF1, SLC38A7, FRMD4B, TNFSF4, SPECC1, MPZL1, CD93
Column: aging-12-102778-s003..xlsx-Sheet1-Unnamed_5
Caption: 5: lncRNA (upregulated in AS rabbits)-miRNA (downregulated in AS rabbits)-mRNA (upregulated in AS rabbits) (**Supplementary Table 7**)

Genes (917): SEL1L3, ALDOB, FGF23, PKIB, ST3GAL5, HNMT, PLAUR, SPAG1, PBK, CD1E, PSMB11, NTRK1, E2F8, KIF19, ICAM1, PSAT1, COL5A1, CELSR2, CAMK4, IFNAR2, SYT1, PLCH1, H4C6, CTSK, KYNU, CYBB, CD38, ARL4C, DUSP2, IKZF1, DRP2, IRF6, RINL, KRT13, ANGPT4, AARD, CDK1, IL10RA, THEMIS, SLC17A9, CENPF, CLEC4A, GAP43, DOCK8, MSI2, CARD11, PTPRO, TBC1D9, MS4A2, LIF, DGAT2, CSF2RA, DMXL2, ALDH1A2, RCN1, CD86, SULF2, SQLE, GALM, SELL, SLC29A2, S100A11, ADAM12, STIL, DCK, HPCAL4, MCM7, MERTK, FBN2, CHIT1, THBS4, BTG2, ADTRP, SYTL1, CD14, CDKL2, SLC9A9, TRIM58, TRAF3IP3, CD8B, TXK, CRTAP, ZC3H12A, CDCA7, TNN, ABCD1, IGF2R, DTHD1, CPPED1, SASH3, PRPH, IKZF2, GRAP2, ECT2, ZFYVE26, DAB2, SLC6A2, CHGA, GTSE1, CHI3L1, TNC, TICRR, P4HA3, EPS8, ADAMTS4, CD93, SPOCK3, CERS6, BCL7A, DDC, TP63, TSPAN18, BHLHE40, MCM5, PLVAP, VSIG4, ADAMTSL1, PRKG2, STMN2, ZNF697, PLAU, SLC6A6, MARCKS, LAX1, RPA3, CTSD, TLR1, MCUB, F2R, THEMIS2, H2AC19, PLEC, GPD1, ATP6V0D2, NDST3, ENTPD3, PRIMPOL, TMPO, PLBD1, CTLA4, CCL2, COL8A1, TCN2, SUCNR1, PEG3, NSMAF, MEOX1, KLHL13, MYH1, USH2A, PDE10A, PRSS56, PSIP1, MMP2, RAB32, SCARA3, CXCL11, FOS, TOR3A, BPI, CD96, XPR1, GLMP, CDCA7L, CCNB2, PRSS58, FAR2, C5AR1, P3H1, TPMT, TREM2, KRT14, BRCA1, BTBD19, RAI14, CDKN1A, LOX, ENPP4, GLIPR1, DES, CX3CL1, TTK, TNNC1, CARMIL2, VEGFA, ANPEP, ZFP57, COL5A2, LRP2, EEPD1, LIPA, CDH1, GRB14, EPHB6, FAM78A, POLQ, ADAM8, HK2, KRT17, RBL2, DYNLT5, LPAR2, CROT, CD69, NCOR2, MSR1, DRAM1, PTX3, CENPC, SYTL5, TOX2, HEYL, HPRT1, ACAP1, NFAM1, CENPE, COL6A3, CD226, GADD45A, SLC16A3, MAPKAPK3, ALOX12, DPEP1, TMEM45A, CLIC6, PHETA2, SBSN, SACK1D, CD44, GUCY1A1, TBC1D2, GLRB, FTL, MEGF6, THBS1, PLA2G7, TRIM5, MKX, DOK3, EPDR1, LPCAT2, FHL3, TPM4, SPP1, H3C8, CCDC102B, SLC38A6, RFFL, RENBP, PRKCB, MPZL1, KIF14, HVCN1, MTF2, OLFML2B, HELLS, ATF7IP2, MIER1, NOTCH3, PLXND1, KIF20B, SPECC1, SLC7A3, IFI44L, CLEC5A, TBC1D10C, HMOX1, CCBE1, ADAP2, TNFRSF21, SH2D1A, PADI2, CRYBG2, SLC7A8, LAMP1, CD4, PLS1, LITAF, CSF3R, COL5A3, DYSF, TPP1, MKI67, RGS22, SPINK8, IFNGR1, SLC24A4, EDIL3, C3AR1, E2F7, CDH11, PSMB9, GALNS, RHBDF2, SLC15A3, SOAT1, CYFIP2, PRXL2A, ZAP70, CD109, EPHA6, RNF19B, THRSP, TSHZ3, AURKB, AURKA, IL7R, CCR7, ABCD2, ATP10B, SLC39A1, TRIM63, MYO1F, KCNE4, ARMH4, CCR1, CCR9, RASGRP3, CYB561A3, DSC2, CNMD, STC1, CYP2U1, HCK, RIPK2, LYN, STK31, RIMS1, FHOD3, ATP6AP1, HMGB2, TIMP1, LRRN1, ASPM, DEPDC1B, TMEM156, CADM1, LEF1, RARA, PLK1, CEP126, PIEZO2, CCN4, INHBB, SCD5, CDCA2, CDH5, ACE, CEMIP, ABCC4, C4BPA, CSTB, PCK1, UBD, ASNS, EBP, CTSZ, PGAP1, MCM10, LMBR1, DOCK4, SLCO2B1, CD101, SERPINH1, TUB, BCL2A1, EVA1A, ESCO2, DMRT2, IL12B, NCF2, AIF1, CTNNA2, GGH, COL6A1, TRPM1, SLC45A4, MMP19, SH3RF2, LAMA3, TNFRSF25, CSF3, CCDC141, CMPK2, OSTM1, TSHR, CDC25B, GEN1, PRSS35, BASP1, CD2, PRSS12, RASGRP1, NFATC3, CD1C, CRABP1, PDCD1, H2BC18, CLEC4E, PRKAR2B, AQP3, CTSS, LCK, IL17RE, FGFR4, CKAP2L, TMPRSS13, HS3ST3B1, COL6A6, ITGA4, DSP, FBLN7, BEND5, RAD51AP1, LAPTM5, PAFAH2, TLR4, LY86, RAB11FIP4, PRF1, RCAN3, CERCAM, MVP, LHFPL2, MYO10, TCF7, TROAP, NCAPG, ADAMTS18, HCRT, NTF3, PTGER4, INSIG1, HHIP, ATP6V1H, MMP14, PRR11, RHOH, USP33, P2RY10, PXDN, INSL5, CD2AP, SLC35F5, SERPINB1, TSPOAP1, IL37, ACSS2, MEF2C, SLA, VRK1, LCN2, LBR, PROM1, EMILIN1, SGO1, TENM1, TSPAN11, PLXNB2, FGD2, HJURP, ABCG1, IFT57, ADAMTS2, SLC15A2, SEPTIN1, PLXNA1, IFNGR2, SKA1, BCL11B, SYCP2, TMCO4, SPTBN4, MS4A3, CD28, FAM221A, SERPINB10, GJB3, CYB561, SEPTIN6, MMP12, PI15, CCNJL, LOXL2, ANTXR1, HLA-DPA1, CAMK1D, LRP1B, CTSE, TMEM71, MLANA, EZH2, STRBP, NEK6, FRRS1, ADAM9, BMAL2, STX3, CRY1, IL17B, ASAH1, NPC2, GNS, PRDM1, FCRL2, KLRG1, FKBP10, DNER, PIK3AP1, MILR1, PDE3B, ACTN3, TTC22, RAB13, GMCL1, MEIS3, TOP2A, CCL17, VASH1, TMEM131L, ARPC1B, HACD4, NRCAM, DNAI4, GRN, HOPX, NAGLU, UBE2C, EPX, RGCC, ATP6AP2, CTHRC1, IDO1, PEAR1, ACAN, ZDHHC23, DOCK3, PCDH12, ABCA1, ARHGAP20, MFAP3L, PLA1A, ARPP21, CKAP4, ASB5, TOX, IKZF3, DNASE2, MYO5B, MOV10L1, APH1B, MAD2L1, ICOS, SERPINB6, GCNT4, NOD1, SREBF1, FOSB, PSAP, C1QTNF5, SMPD3, BACH2, UBTD1, NADK, PARP8, FCRL5, SLC26A6, CCR4, CPXM1, PTH, SH3PXD2B, CLSPN, HTRA1, DSG1, VOPP1, CCL22, ESPL1, LPIN1, CFH, ABCA3, TESPA1, SLC40A1, PLCB2, NFE2L3, COL4A1, BACE2, IRF5, COL12A1, POSTN, MREG, SYNJ2, NPL, IFIT5, SLC46A3, GLCCI1, HBEGF, NUP210, TNNT2, SIT1, H1-3, IRAG2, SNCG, PLBD2, STEAP2, SLC46A1, MC5R, XKRX, KNL1, CD5, COL4A5, SLC43A1, SLC1A2, PCDH15, COL11A1, GPNMB, BICC1, CD248, PLCL1, SORBS3, DGKA, TLR8, FABP5, BICDL1, TYROBP, IL2RG, MLLT3, LGALS12, RSAD2, SPOCK2, CD68, PTGER3, GGT5, SNX10, GFI1, KIF11, NUF2, CTSH, PPM1K, SELE, NELL2, CCNE2, SLC29A1, PLOD1, PRCP, CD27, DSG2, SFRP5, BCHE, SCARB1, DPAGT1, SUSD5, CDH8, GLYCTK, CTSB, NEFL, DGKD, JAML, NYNRIN, TNFAIP2, TEX15, TNIP3, MMS22L, JADE3, ITK, TACR1, NAV3, RRAGD, H2BC3, MINK1, UBASH3A, C1orf162, CCDC68, SLC37A2, WDHD1, FOXM1, CIDEA, GDA, RELL1, BCL6B, ITGB2, H2AC17, SSX2IP, PLD3, SLC7A7, SLITRK5, NCAPG2, SDCBP, ZWINT, DEF6, CXCL8, SGCG, ADAMTS17, SHTN1, CD3E, ATP2A3, LZTS1, SLC44A4, TIFAB, NCEH1, INPP4A, ARHGAP28, NR1H3, H1-1, ZNF469, STEAP3, VLDLR, ZDHHC14, FREM2, SLAIN1, CD247, CRYAB, HLA-DMA, KRT8, KIF18A, KIF23, SH2B3, GAL3ST4, ARHGAP15, PGM5, LGALS3, RAD21, ICAM3, MAP3K7CL, ACVR1C, H3C12, FRMD4B, IGF1, LGALS1, ANGPTL5, AFF3, SRC, MYB, DAPK1, CD6, NAGA, HAVCR1, IFI44, CALML5, FSTL5, TNIK, FAM43A, ISG15, EXO1, RORC, GNPDA1, FAM20C, CTSC, RRM2B, RGS14, SH2D2A, SKAP1, RASSF5, ANO4, NRK, MAP7, SNAI2, FBXO5, PRKACB, ADAMTS15, BUB1, CLEC7A, CTTNBP2NL, GALNT7, TUBB3, E2F2, ACSL1, SPHK1, H2AC6, SERPINE2, G0S2, PTAFR, LIPE, VWF, POLE, IL6, SLC18B1, GRIA3, RBM47, KIF5A, ABR, TAPT1, CCL25, RASGRP2, PAG1, MARCO, RIN3, MLPH, IL1RAP, TUBA4A, RAG1, ANGPT2, CPZ, MAP2K6, ATP8A1, LGMN, FURIN, SAXO6, PYCR1, LTF, PDGFB, COL16A1, CD40LG, P2RX1, RIPOR2, MIS18BP1, NFATC4, ORC1, TMEM123, ERCC6L, CDT1, DCLRE1C, NIBAN2, MTA3, ETS1, SCPEP1, DHRS7, ADGRE5, STK26, CCNA2, TFEC, TBATA, SLC38A7, SAMSN1, EPB41, FZD3, PDGFRB, SP4, WDFY4, PRKCQ, RTP4, GPX7, APLNR, CLDN5, NRP1, UGCG, FNDC1, LMNB1, IFNAR1, KCNN4, A4GALT, TRPV2, ESRP2, ATP8B1, RELT, TNFSF4, LRP4, RBP4, TANC1, GRIA2, SATB1, STARD9, CTBS, NLRC3, CEP55, SLC11A2, CYTH4, GATA3, PUS7L, CCL4, ABCA6, TLR2, CCR5, CD84, SMC2, SGO2, FYB1, GADL1, COL4A2, VAT1L, CAPG, CD22, H2AC4, AQP4, TIAM2, RNF128, GLP2R, CCNB1, GPR174, GCNT1, LTB, KIFC1, GUSB, PRTG, PPM1L, ITGAX, LIMD2, C1QC, GRIP1, EMP1, WDR76, CEP128, SLC27A2, MPEG1, SLCO1C1, PTPN22, MELK, P2RX4, TMEM64, COL17A1, ARAP2, PLIN2, ENPP5, CD80, MCOLN2, ZKSCAN7, XAF1, GJA3, ST3GAL6, ZNF280D, SLC24A3, FLVCR2, TRAF5, TMED3, ATP6V0C, KIF18B, OLFML2A, CAPSL
Column: aging-12-102778-s008..xls-Sheet1-Unnamed_2
Caption: mRNA transcript expression level. Finally, we detected 1,099 DE mRNA transcripts (q < 0.05, **Supplementary Table 3**)

Paper: PMC7041763
